Paper: PMC4363948
Source: Rummagene, which extracts columns of genes from supplementary tables. Genes are given as human symbols even where the study used another organism, and not in the table's order.

Column: s12918-014-0097-z.nxml--5_Gene_partner
Caption: the frequencies reported in both Frattini et al. and Brennar et al. (see Table **2**)  Pegasus predictions on GBM RNA-Seq dataXRCC6BP1GTF2IC1orf61EGFRNTRK1VOPP1SEPT14ESDGPR128CCT3HTRA3TACC3
Genes (12): ASH1L BCAN EGFR EIF4H FGFR3 LANCL2 PPP2R2B SEC61G TBC1D14 TDRD3 TFG YEATS4

Column: s12918-014-0097-z.nxml--3_Gene_partner
Caption: the frequencies reported in both Frattini et al. and Brennar et al. (see Table **2**)  Pegasus predictions on GBM RNA-Seq dataXRCC6BP1GTF2IC1orf61EGFRNTRK1VOPP1SEPT14ESDGPR128CCT3HTRA3TACC3
Genes (11): ADGRG7 ATP23 CCT3 EGFR ESD GTF2I HTRA3 NTRK1 SEPTIN14 TACC3 VOPP1

Column: s12918-014-0097-z-S4.xlsx-Sheet1-Gene_Name1
Caption: analyze the 161 RNA-Seq samples with ChimeraScan (default parameters) [15], detecting a total of 93**4**  Additional file 4: Table S1.Complete list of candidates considered as putative driver fusions in TCGA GBM dataset. All fusion transcripts having a number of supporting reads greater than 10, Pegasus Driver Score (PDS) greater than 0.8 and recurrence greater than 1 are reported  Click here for file
Genes (23): ASH1L BCAN CHID1 CLTA COL26A1 DIP2B EGFR EIF4H FGFR3 FREM2 LANCL2 NUCKS1 OS9 PBXIP1 PPP2R2B SEC61G SLC35E3 TBC1D14 TDRD3 TFG TSC22D4 TSFM YEATS4

Column: s12918-014-0097-z-S4.xlsx-Sheet1-Gene_Name2
Genes (21): ADGRG7 ATP23 EGFR ESD GGCT GNS GTF2I HTRA3 INHBE KIF5A METTL1 MTRF1 NTRK1 OS9 PM20D1 PMVK PPM1H SPACDR TACC3 TAF8 UBE2R2
